Paper: PMC5404101
Gene lists read by software from the paper's tables and supplementary files (Rummagene). Names were converted to human gene symbols, whatever the organism studied; row order is not kept.

Column: mmc1.docx-4-Upstream_regulator
Genes (13): PPARA, ATP7B, ACOX1, SREBF2, RICTOR, LIPE, SREBF1, PPARG, SCAP, ADIPOQ, LEP, NFE2L2, PTEN
